Paper: PMC10836492
Source: Rummagene, which extracts columns of genes from supplementary tables. Genes are given as human symbols even where the study used another organism, and not in the table's order.

Column: Supplementary_Data2.pdf-1-Gene_name
Genes (29): ADGRE2, CSF1, BAAT, CD14, GLDC, CAMK2B, DNAJC12, CLDN6, NFKBIA, EPHA7, DCDC2, ARHGAP4, OLFM1, PPM1N, COL9A2, CCL20, C2CD4B, GSTO2, KLHDC7A, ITGB6, PCDHB2, IGF2, BMP3, CMBL, RASD1, DUSP5, MMP8, IL1B, DOC2A

Column: Supplementary_Data2.pdf-2-RGS16
Genes (10): SCNN1A, TNF, RND1, TMEM130, TBX1, RNF157, THNSL2, SLCO4A1, ZNF626, TRAM1
